Paper: PMC12271212
Source: Rummagene, which extracts columns of genes from supplementary tables. Genes are given as human symbols even where the study used another organism, and not in the table's order.

Column: fmicb-16-1586229.nxml-Table_2-Signal_Peptide
Genes (8): SP1, SP2, SP3, SP4, SP5, SP6, SP7, SP8
